Paper: PMC3204251
Source: Rummagene, which extracts columns of genes from supplementary tables. Genes are given as human symbols even where the study used another organism, and not in the table's order.

Column: 1756-0500-4-410.pdf-2-Symbol; 1756-0500-4-410.nxml--Symbol; 1756-0500-4-410.nxml--Osteoblasts; 1756-0500-4-410.nxml--Osteoclasts; 1756-0500-4-410.nxml--Unnamed_4
Caption: and the most stable genes are those with the smallest average pair-wise variation. Table **3**  Expression stability values of candidate reference genes according to geNormGeneHMBSB2MACTBHPRT118SGAPDH
Genes (5): HPRT1, HMBS, GAPDH, ACTB, B2M
